Paper: PMC5928201 (part 3 of 4)
Gene lists read by software from the paper's tables and supplementary files (Rummagene). Names were converted to human gene symbols, whatever the organism studied; row order is not kept.

Column: Table_3.xlsx-Validated-Tarbase_miRWalk-Unnamed_3
Caption: using both predicted and validated targets (Supplementary Table 2 for up-regulated and Supplementary Table **3**)  Click here for additional data file
Genes (840): AAK1, AAR2, AARS1, ABCC10, ABCF1, ABI2, ABLIM1, ACIN1, ACSL3, ACTB, ACTG1, ACTR1A, ADAMTS5, ADAMTSL5, ADARB1, ADCY1, ADCY3, ADCY9, ADD1, ADGRB1, ADNP2, ADRA2C, AFAP1, AGRN, AHNAK, AHSA1, AKAP10, AKAP8, AKIRIN1, AKT1, AKT2, AMBRA1, AMDHD2, ANGEL1, ANKRD13D, ANKRD52, ANLN, ANXA11, ANXA7, AOC2, AP1S1, AP2A1, AP2A2, AP2B1, AP3D1, APBB1, APLP2, APOL6, APPL2, ARAF, ARF3, ARFGEF3, ARHGAP12, ARHGAP17, ARHGEF1, ARID1A, ARL6IP5, ARL8A, ARLN, ARPP19, ARSD, ASNS, ASXL1, ATF3, ATF4, ATF7, ATG16L1, ATOSB, ATP1A2, ATP2A1, ATP5F1B, ATP5PF, ATP8B2, ATP9A, ATRX, ATXN2L, AURKAIP1, AZIN1, B4GALT5, BABAM2, BACH2, BAG6, BAX, BCL2L11, BCL9, BCL9L, BLTP2, BOK, BRD1, BRPF1, BTG1, BTG2, C10orf88, C1QTNF6, C20orf144, C21orf91, C2orf15, C5orf24, CABIN1, CACNG8, CAD, CALCOCO2, CAMK2G, CAMTA1, CAPN15, CAPNS1, CARF, CBX2, CBX5, CBX6, CBX8, CC2D1A, CCDC142, CCNT1, CD151, CD248, CD2BP2, CD59, CDAN1, CDCA4, CDHR3, CDIPT, CDK12, CDK5R2, CDK6, CDKN2D, CDKN3, CEMIP2, CENPF, CENPO, CEP112, CEP44, CFAP43, CFL1, CHIC1, CHMP7, CHSY1, CHTF8, CIAO1, CKAP5, CLDN10, CLEC16A, CLN6, CLOCK, CLSTN1, CNP, COA8, COASY, COCH, COL1A2, COL4A1, COL5A2, COL6A1, COL6A2, COPS3, COTL1, COX7C, CPSF7, CREBRF, CSF3, CTC1, CTDNEP1, CTDSP1, CTNNB1, CTNND1, CUEDC2, CYTH2, CYTH4, DCLRE1B, DDB1, DDIT4, DDX17, DDX21, DDX3Y, DDX49, DDX56, DDX6, DEF8, DENND5B, DEPDC1, DEPDC5, DESI1, DGKZ, DHX8, DIPK1B, DLX2, DMAP1, DMPK, DNMT3A, DOHH, DPYSL4, DUSP5, DYNC2H1, DYNC2I1, DYNLL2, E2F1, E2F2, EARS2, EEF1D, EFEMP1, EFNB2, EGFR, EIF2S3, EIF4A1, EIF4A2, EIF4A3, EIF4EBP2, EIF4G1, EIF4G2, EMC10, EN2, ENTPD1, EPB41L2, EPHA7, ERBB2, ERBB3, ERCC2, ERF, ETS1, ETV3, EXOC5, EXOC6B, EXOC7, FAABTP, FADS6, FAM168A, FAM168B, FAM8A1, FANCD2, FASN, FASTK, FAT1, FAT3, FBL, FBXL19, FBXL22, FBXL5, FBXO44, FBXW7, FCHSD1, FCHSD2, FEM1A, FHDC1, FHIT, FIZ1, FKBP10, FLII, FLNA, FLT4, FOS, FOXK1, FRS2, FSTL1, FUS, GAA, GAPDH, GATAD2B, GATD3, GCK, GDE1, GDF11, GEMIN4, GFER, GFOD1, GFPT1, GGT7, GIGYF1, GNAS, GNB2, GNPAT, GNPNAT1, GOLGA8A, GOLGA8B, GPI, GPR26, GRAMD4, GRIPAP1, GRK2, GRSF1, GSE1, GSK3B, GSS, GTF3C4, GTPBP1, GUCD1, H1-4, H2AC11, H2AC7, H3C1, H3C11, H3C12, H3C13, H3C14, H3C15, H3C2, H3C3, H3C4, H3C6, H4C11, H4C15, H4C3, HAUS8, HAX1, HCFC1, HDGF, HES6, HIC1, HIC2, HIPK1, HLA-B, HMCES, HMGA1, HNRNPF, HNRNPH1, HNRNPH2, HNRNPH3, HNRNPL, HNRNPM, HNRNPUL1, HNRNPUL2, HOXA3, HOXC4, HPS1, HSP90AA1, HSPA1A, HSPA1B, HSPA8, HSPD1, HYCC2, IARS1, ICMT, IDS, IER5, IGF2, IGF2BP2, IGFBP5, IL4R, ILF2, ILRUN, INMT, INPP5E, IPO7, IREB2, IRGQ, IRS4, ISYNA1, ITGA5, ITM2C, ITPKB, JUP, KAT2A, KCNC4, KCNJ12, KCTD20, KDELR1, KDM6B, KHSRP, KIAA1191, KIAA2013, KLC2, KMT2B, KMT2D, KPNA4, KPNB1, KRT15, LAMB2, LAMP1, LAMTOR4, LARP1, LARS1, LDHA, LDLR, LENG8, LEPROTL1, LETM1, LIFR, LONRF2, LRP3, LRRC10B, LRRC59, LTB4R2, LTBP2, LTBP3, LZTS2, MAP3K12, MAP4, MAP7D1, MAPK1, MAPK8IP2, MARCKSL1, MARK3, MARVELD1, MAZ, MBD6, MBNL1, MCRIP2, MECP2, MECR, MED1, MED13L, MED22, MEPCE, MIDN, MIER3, MINK1, MKI67, MKNK2, MNT, MPC1, MPLKIP, MRFAP1L1, MRPL51, MRPS14, MRPS26, MSH6, MTF1, MTPN, MTRFR, MYBBP1A, MYBL2, MYDGF, MYH9, MYO1C, NACC1, NACC2, NAGA, NARS1, NCAPD2, NCDN, NCLN, NCS1, NCSTN, NDST1, NDUFS7, NDUFV1, NELL2, NEURL1, NEURL4, NFIB, NIPAL1, NLN, NLRX1, NME4, NOLC1, NOP2, NOXA1, NPDC1, NPTN, NRARP, NRBF2, NRBP1, NRP2, NRSN2, NTN1, NUCKS1, NUCLEOLIN, NUFIP2, NUP205, NUP210, NUP214, NUP43, NUP62, NXT1, OASL, OAZ1, OBI1, OLAH, OLFML2B, OLFML3, OPRL1, ORMDL3, OSBPL7, OST4, OTUD4, OTUD7B, P3H3, PABPN1, PARD6B, PAX5, PBX2, PCBD1, PCBP2, PCSK6, PDPK1, PDXP, PDZD11, PEG10, PFKM, PGAM1, PGAP3, PGRMC1, PHC3, PHF23, PHF5A, PHGDH, PHLDB3, PHLPP1, PI4KB, PIGS, PIK3R3, PILRB, PINX1, PITPNA, PITX1, PKIG, PLA2G4F, PLCD3, PLCH2, PLEC, PLEKHF1, PLEKHG4, PLEKHJ1, PLXNB2, PMAIP1, PMPCB, POFUT4, POLDIP3, POLR2L, POLR2M, POLR3H, POLR3K, POU2F1, PPARD, PPIL1, PPM1N, PPP1CC, PPP1R10, PPP1R12C, PPP1R15A, PPP2R1A, PRICKLE1, PRKAA2, PRKACA, PRMT2IP, PROSER3, PRR12, PRRC2A, PRRC2B, PSD4, PSMC4, PSMD1, PSMD11, PSMD2, PSMD6, PSMD7, PSME1, PSME3, PTAR1, PTP4A2, PTPN13, PTPRT, PURA, QKI, RAB11FIP5, RAB14, RAB3B, RAB40C, RABL6, RALA, RANBP2, RANGAP1, RAP1A, RAPGEF2, RARS1, RASL10B, RBM12, RBM47, RBM7, RC3H2, RCC2, RDX, REPIN1, RHEBL1, RHOV, RIC1, RNASEH1, RNASEH2A, RNF126, RNF145, RNF146, RNF167, RNF187, RNF26, RNF40, RNF44, RNF7, RNMT, RPL11, RPL13A, RPL29, RPL34, RPL36A, RPL7A, RPLP0, RPLP1, RPP14, RPS12, RPS14, RPS2, RPS27, RPS29, RPS3, RPS4Y1, RPS6KB1, RPS9, RPTOR, RRBP1, RRP1B, RRP7A, RTRAF, S1PR3, SALL2, SAMD12, SCAF4, SCAMP2, SCD, SCML2, SDC1, SDCBP, SEC16A, SEC31A, SELENON, SEPTIN3, SERPINH1, SESN2, SF3B2, SFPQ, SH3BP2, SH3GLB2, SH3PXD2A, SHMT2, SIRT1, SLC11A2, SLC12A7, SLC19A2, SLC1A5, SLC25A14, SLC25A29, SLC25A4, SLC27A4, SLC35C1, SLC39A8, SLC50A1, SLC9A1, SLF2, SMAD6, SMARCD2, SMC3, SMG5, SMG6, SMG7, SMO, SMPD4, SMURF1, SNIP1, SNRNP70, SNRPC, SNX18, SOCS1, SOD2, SON, SP1, SPATA3, SPCS1, SPEN, SPIRE2, SPTAN1, SPTB, SPTBN1, SQSTM1, SRCAP, SREBF2, SRF, SRGAP1, SRP54, SRRM2, SS18, SSR4, STAC2, STK35, STOX2, STX16, SUN2, SURF4, SUV39H1, SYBU, SYK, SYNE3, SYNM, TAOK1, TAOK2, TARDBP, TBX2, TCFL5, TCP1, TEAD3, TFCP2, TGFBR1, TGIF2, THAP1, THRAP3, TIA1, TJAP1, TKT, TM9SF3, TMED9, TMEM101, TMEM109, TMEM120B, TMEM151B, TMEM184A, TMEM185A, TMEM250, TMEM254, TMEM64, TMF1, TMTC3, TNC, TNFAIP1, TNFRSF10B, TNFRSF8, TNPO1, TNPO2, TOM1, TOMM20, TOMM40, TP53INP1, TPI1, TRAF4, TRAP1, TRAPPC14, TRIM32, TRIM65, TRMT61B, TRPS1, TSFM, TSG101, TSKU, TTC31, TTC38, TTLL3, TTYH3, TUBB4B, TUT1, TXLNA, TXNDC11, U2SURP, UBA1, UBD, UBE2G2, UBE2O, UBE2Q2, UBQLN1, UBQLN2, UBR5, UBXN7, UCK1, UGT1A1, ULK1, UNC13A, UNC45B, USP21, USP32, UTRN, VANGL1, VAPB, VARS1, VAV2, VCF1, VCPKMT, VGLL4, VKORC1L1, VMA21, VPS11, VPS37B, WAC, WASHC5, WDR33, WDR47, WDR6, WNK1, WSB1, WTAP, WTIP, XPO1, XRCC5, YIPF2, YIPF6, YME1L1, YRDC, YTHDF1, YWHAG, YY1, ZBTB38, ZBTB4, ZBTB47, ZBTB7A, ZC3H4, ZC3H7B, ZCCHC3, ZDHHC1, ZDHHC11, ZDHHC4, ZDHHC5, ZDHHC8, ZER1, ZFP36L1, ZFTA, ZKSCAN2, ZKSCAN5, ZMIZ2, ZNF207, ZNF281, ZNF286A, ZNF324, ZNF483, ZNF503, ZNF512, ZNF512B, ZNF518B, ZNF557, ZNF580, ZNF587, ZNF592, ZNF598, ZNF607, ZNF608, ZNF629, ZNF664, ZNF689, ZNF703, ZNF711, ZNF714, ZNF721, ZNF768, ZNF775, ZNF829, ZNG1A, ZNG1E, ZNG1F

Column: Table_3.xlsx-Validated-Tarbase_miRWalk-Unnamed_4
Caption: using both predicted and validated targets (Supplementary Table 2 for up-regulated and Supplementary Table **3**)  Click here for additional data file
Genes (587): AAMP, AARS1, ABCC1, ABCC8, ACACA, ACADVL, ACAP3, ACTR1B, ACVR2B, ADARB1, ADRA2B, AGAP2, AHNAK, AK2, AK4, ALG1, AMER1, ANAPC2, ANKRD52, ANO6, ANP32A, AP2A1, APC2, APH1A, APLN, APOL2, APP, ARFRP1, ARGFX, ARHGAP21, ARHGDIA, ARHGEF10, ARHGEF17, ARID1B, ARL8A, ATN1, ATXN1, ATXN1L, ATXN3, AUTS2, B2M, B4GALT7, BCL2L1, BCL2L11, BCL2L2, BCOR, BCORL1, BGN, BNIP1, BRD2, BRSK1, BSDC1, BTBD10, BTBD2, BTG2, C15orf40, C15orf62, C1QBP, C1RL, C9orf78, CACUL1, CADM1, CAMKK1, CAMSAP2, CAPZB, CBX6, CCDC127, CCDC171, CCDC38, CCDC47, CCDC82, CCDC9, CCND1, CCNL2, CDC123, CDC6, CDR2, CEBPG, CELF1, CEP170B, CFL1, CHCHD2, CHD4, CHD7, CIAPIN1, CIP2A, CKAP4, CLCN2, CLK2, CLN6, CLTC, CMTM4, CNTFR, COL1A1, COL4A2, COL6A2, COPA, CORO2A, COX6C, CPSF7, CTDNEP1, CTPS1, CUL4B, CYB5R3, CYFIP1, CYRIB, CYTH3, DAG1, DAPP1, DCAF1, DDIT4, DDX39B, DDX3X, DDX54, DEPP1, DFFA, DGCR6L, DGKQ, DHCR24, DHPS, DLD, DLG4, DLX4, DMD, DMPK, DNMT1, DOCK9, DOT1L, DUSP2, DUSP7, DYNC1H1, DYNLL2, DYRK1A, EDEM1, EEF1A1, EEF1D, EIF2B5, EIF3B, EIF3D, EIF4A1, EIF4E2, EIF4G1, ELAVL1, ELF3, ELMOD2, EMC10, EME2, EMP1, EMSY, ENO1, EPOR, ERF, EXOSC2, FAM135A, FAM135B, FAM168B, FASN, FBH1, FBLIM1, FBN2, FBRS, FBXL19, FKBP10, FLNB, FMC1-LUC7L2, FOXH1, FOXP1, FSD1, FSTL3, FUBP1, G3BP1, GABARAPL1, GABBR1, GAS1, GAS6, GATAD2B, GBX1, GCDH, GCH1, GCN1, GGA3, GIGYF1, GIPC1, GLYR1, GNA12, GPD1, GPN1, GPNMB, GPSM1, GRAP2, GRB10, GSE1, H3-3B, H3-5, H3C15, HDHD2, HELLS, HERC2, HIC2, HMGCL, HNRNPA0, HNRNPA2B1, HNRNPF, HNRNPK, HOOK1, HOXA10, HOXA6, HOXB3, HOXB8, HOXD9, HSPA5, HYPK, IBTK, IGF1R, IGF2BP1, IL36R, ILF2, INO80D, INO80E, INPPL1, IP6K1, IP6K2, IRAK1, IRF3, IRGQ, IRS4, ISG20L2, ISYNA1, JMJD4, KBTBD13, KCNC3, KCNE1, KCNJ1, KHNYN, KIF1A, KIFC1, KMT2A, KMT2D, KPNB1, KSR2, LAMB2, LARP1, LCN6, LDHA, LENG8, LGR5, LHFPL3, LMF2, LNPEP, LOXL2, LOXL3, LRFN1, LRG1, LRIG1, LRRC38, LSAMP, M6PR, MAD2L1BP, MAD2L2, MAN2C1, MANEA, MAP7D1, MARCHF4, MARCHF7, MAZ, MED16, MEF2A, MEF2D, MELTF, MEPCE, MFSD12, MFSD2B, MFSD6, MIDN, MINK1, MKI67, MKNK2, MOV10, MRC2, MRPL20, MRPL37, MRPL49, MRPS6, MTMR1, MYADM, MYBL2, MYO19, MYPOP, MZT2A, NACC1, NACC2, NADK, NAE1, NARS1, NCAPD3, NCBP3, NCOA3, NFATC3, NFE2L1, NFIC, NFYA, NFYC, NME4, NOTCH2, NPAS3, NPDC1, NPTX1, NR6A1, NRARP, NRAS, NRBP1, NRL, NSD1, NSMF, NTN1, NUCKS1, NUDT4, OAZ1, OGFOD3, OTUB1, PAFAH1B1, PALM2AKAP2, PAQR8, PARD6B, PCBD1, PCED1A, PCNX4, PCSK5, PCYT1A, PDCD11, PDXK, PEAK1, PER1, PEX1, PFN1, PGAM1, PGGHG, PHB2, PHF1, PHLDA3, PILRB, PKD1, PKN3, PLBD2, PNKP, PNMA5, PNPLA6, PON2, POU2F2, POU3F2, PPARGC1B, PPP1CA, PPP1R10, PPP2R1A, PPT1, PPT2, PPWD1, PRDM1, PRELID1, PRMT3, PRMT7, PRPF6, PRR13, PRR15, PRX, PRXL2A, PSAP, PSMB5, PSMD8, PTPN12, PTPN4, PTPRD, PTPRF, PUS1, R3HDM4, RAB1B, RAB3D, RAB44, RABL6, RAI1, RANBP1, RAP2B, RAPH1, RASAL2, RASSF8, RAX, RBPJ, RGL2, RGMB, RHBDD3, RHOB, RHOT2, RNF187, ROCK2, RPL18, RPL27A, RPL7A, RPS2, RPS4X, RRP9, RTBDN, RTKN, RUNX2, RXFP4, SBK3, SBNO1, SCAMP2, SDC4, SEC16A, SELENOT, SEMA4D, SERINC2, SERPINH1, SETD1B, SETD5, SGPL1, SHROOM4, SIRAL2, SIRT5, SIX5, SKA2, SLC12A9, SLC13A5, SLC25A29, SLC25A6, SLC39A6, SLC39A9, SLC41A3, SLC75A1, SMOC1, SMUG1, SNX18, SOCS5, SOX4, SP1, SPATA20, SPEN, SPG7, SPPL3, SRPK1, SRRM2, SRRM4, STAG2, STAMBP, STC2, STEAP3, STK11, STK25, STRN4, STT3B, STX16, STX3, STX7, SURF4, SYNGAP1, SYNGR2, SZRD1, TACSTD2, TAF1, TANGO6, TAOK2, TARDBP, TBC1D5, TBCEL, TBKBP1, TCF3, TCP11L1, TEAD2, TENM4, TENT5C, TEX2, TGFBI, THBS2, THTPA, TIMM13, TJP1, TLCD2, TM4SF1, TM7SF2, TMED9, TMEM167A, TMEM167B, TMEM184B, TMEM203, TMEM245, TMEM263, TMEM267, TMEM59, TMEM89, TMUB1, TNC, TNFRSF10B, TNFRSF12A, TNFSF14, TNIP1, TNKS2, TNPO2, TNRC6A, TP53, TP53I11, TPRA1, TRAF1, TRAF3, TRAM2, TRAP1, TRAPPC14, TRIAP1, TRIM21, TRIM26, TRIM41, TRIO, TRPC4AP, TSPAN14, TTC7B, TTF1, TTF2, TTPAL, TUBG1, TULP4, TUSC2, TXLNA, UBAP2L, UBE2W, UBE2Z, UBE3C, UBL5, UBR3, UBXN4, ULK1, UNC119, UNC5B, USP11, USP12, USP5, VANGL2, VASP, VCP, VPS13D, VPS18, VPS25, VPS45, VWA2, WDFY1, WDR19, WDR6, WDTC1, WNT10A, WRAP73, XIAP, XPO1, XRCC3, XRN2, YAP1, YWHAG, ZBTB16, ZBTB18, ZBTB20, ZBTB4, ZBTB46, ZBTB47, ZC3H11A, ZC3H4, ZC3H6, ZCCHC8, ZEB2, ZFP36, ZFP64, ZFP91, ZMYM4, ZNF146, ZNF212, ZNF264, ZNF317, ZNF324, ZNF333, ZNF354B, ZNF385A, ZNF451, ZNF460, ZNF512B, ZNF566, ZNF638, ZNF703, ZNF736, ZNRF3, ZSWIM8, ZSWIM9

Column: Table_3.xlsx-Validated-Tarbase_miRWalk-Unnamed_5
Caption: using both predicted and validated targets (Supplementary Table 2 for up-regulated and Supplementary Table **3**)  Click here for additional data file
Genes (221): ABHD10, ACTA2, ADAMTS1, ADISSP, AGPAT3, AHNAK, ALDOA, ALPI, ANP32B, AP1G1, ARF6, ARHGAP18, ARHGDIA, ATG2A, ATP6AP1, ATXN7L3, ATXN7L3B, B4GALNT4, BAZ2A, BCL11A, BCL2L2, BCL3, BCL7A, BHLHE40, BRSK2, CACNA2D2, CAD, CALR, CALU, CAMK2A, CAPN15, CASKIN1, CASZ1, CC2D1B, CCDC106, CCND1, CCNI, CDC25B, CDC42EP1, CDC42EP4, CEP170, CERCAM, CHD6, CIAPIN1, COPZ1, CORO1C, COX5B, CRIPT, CST3, CST9, CTDNEP1, CTSB, CYTH2, DAZAP2, DCAF7, DLGAP4, DNAJC6, DNMBP, DUSP5, EIF2S3, EIF5AL1, ELOVL5, EMP1, ENG, ERBB2, FAM167B, FBLN1, FBN1, FBRS, FHL2, FLOT2, FMNL3, FXR2, GFER, GLRX3, H2BC5, HECTD3, HERC2, HIVEP2, HIVEP3, HNRNPUL1, HS6ST3, ICAM1, IER5, IGF2BP3, IGFBP7, IL17RB, ITGA5, ITGB3, JMJD4, JUND, KDM2A, KLHL38, KMT2A, KMT2D, KPNA1, KRT8, KRT80, LGSN, LRRC41, LRRC8A, LY6E, MACROD2, MBD4, MBD6, MDM4, MED28, MEN1, MKNK2, MNT, MRPL34, MTA1, MTHFSD, MTMR12, MYADM, MYH9, NAA60, NACC2, NAV1, NDC1, NDEL1, NDRG3, NID1, NSD1, NSD2, NTN1, NUF2, NUMB, OGT, OLFML2A, PABPC4, PAX2, PCDH7, PCK2, PGAM4, PGAP6, PHF12, PIN1, PKD1, PLXNA4, POFUT2, POU2F2, POU3F1, PPP1R14A, PPP1R18, PRPF31, PSMB5, PTBP1, PTGES, PTPRF, RAF1, RAI14, RALY, RANGAP1, RBFOX2, REPIN1, RFWD3, RNF41, RPL10, RPL18A, RPLP1, RPS14, RXRA, SACK1A, SAMD1, SAR1A, SC5D, SCAF11, SCARF2, SCD, SH3PXD2A, SHMT1, SIK1, SIKE1, SKI, SLAMF7, SLC25A34, SLC29A1, SLC4A2, SLC6A8, SNTB1, SNTB2, SNX4, SPRED1, SRCIN1, SREBF2, SRRM2, STRN4, SUPT16H, SUV39H1, SYNDIG1L, SYNGR1, SYTL3, TAGLN, TANGO2, TJAP1, TMCC1, TMEM127, TMPRSS5, TNRC6B, TOPBP1, TRPC4AP, TUBA1C, TUBB2A, TUBB8, TXLNA, TXNDC16, U2AF2, UBB, UNC119B, UST, WAC, WDR73, WNK1, WNT16, ZBTB7B, ZC3HAV1L, ZFHX3, ZFP36, ZMAT5, ZNF616

Column: Table_3.xlsx-Validated-Tarbase_miRWalk-Unnamed_6
Caption: using both predicted and validated targets (Supplementary Table 2 for up-regulated and Supplementary Table **3**)  Click here for additional data file
Genes (246): ABCF2, ABLIM1, ACTB, ADIPOR2, AGTPBP1, AP1B1, APH1A, ARF6, ARGLU1, ARHGAP5, ARID1A, ARID4B, ARL6IP1, ATP6AP1, ATXN7L3, BAG2, BASP1, BCL2, BCO1, BIRC6, BNIP3L, BRD4, BRWD1, BTAF1, BTBD7, BTF3L4, BTN3A3, C2CD5, C6orf62, CADM1, CARMIL1, CASP9, CCDC14, CCDC198, CCDC57, CD4, CD40, CDC123, CDC23, CDCA8, CDK17, CELSR3, CENPN, CEP43, CERS1, CHAC1, CLCC1, CLIP1, CLPTM1, CMSS1, COLGALT1, COPB2, COX16, CPSF2, CRAMP1, CREBL2, CRIPT, DCTN4, DCUN1D2, DDX3X, DELE1, DENND5B, DESI1, DIS3, DOCK3, DPP9, DSP, ECE1, EEA1, EMP1, ENSA, EPGN, ETF1, ETFBKMT, FAF2, FAM13B, FAM217B, FBXW2, FEM1B, FOXP1, FYCO1, G3BP1, G3BP2, GAN, GDA, GDF2, GID8, GLCE, GLIPR1, GPBP1L1, GPSM1, GXYLT1, H3-3B, HBP1, HIGD2A, HNRNPH1, HPGD, ID4, IGF1R, IGSF3, ITGB8, ITPK1, KCNAB2, KIF5C, KIFC3, KLHDC10, KLHL20, KLHL42, KMT2A, LDHA, LDLR, LMBRD2, LRRFIP1, LTBP2, MACROD2, MAP1B, MAP3K21, MAP4, MAPK14, MARCHF4, MBD4, MDN1, MET, METTL27, MKNK2, MLXIP, MRE11, MRPS27, MSH6, MSL2, MTF2, MTMR2, MTR, MYO1B, MYPOP, NAV1, NCALD, NCBP1, NCOA2, NME3, NOP9, NPC1, NR3C1, NR4A1, NT5DC3, NUCKS1, OLFM4, PCCA, PCNX4, PHF3, PHGDH, PIM1, PITPNA, PLAGL2, PLCG1, PPT1, PRCC, PRMT2IP, PRRC2C, PUM2, PYCR2, RAB21, RAB5IF, RALGPS1, RBM12B, RBM22, RCC1, RCOR3, RELT, RER1, RIPOR1, ROBO1, RPL28, RPS21, RPS6KB1, RSRC2, SAMD1, SAPCD2, SAR1A, SEC23IP, SEC63, SEL1L3, SEPTIN7, SERPINB1, SERPINE1, SETD1A, SH2D6, SIRT1, SLAIN2, SLC35A3, SLC39A14, SLC7A6, SLIRP, SMAD4, SMC2, SP4, SPEN, SPHK2, SPRTN, SRRM2, SRSF3, ST6GALNAC6, STX16, SYPL1, SYT16, TAB2, TANC1, TASOR2, TBCD, TENT5A, TERF2, TFAM, TIAM1, TM4SF20, TMED1, TMEM130, TMF1, TNFRSF10B, TTC8, TTK, UBASH3B, UBE3B, UROS, USP40, UTP4, VASH2, VEZT, VIM, VPS4B, WDR6, XPO1, YAE1, ZC3H14, ZDHHC20, ZFAND6, ZIC5, ZNF275, ZNF326, ZNF367, ZNF451, ZNF460, ZNF644, ZNF711, ZNF791, ZNF800, ZNRF2

Column: Table_3.xlsx-Validated-Tarbase_miRWalk-Unnamed_7
Caption: using both predicted and validated targets (Supplementary Table 2 for up-regulated and Supplementary Table **3**)  Click here for additional data file
Genes (97): ACVR2A, ANKRD33B, ARSK, ATP6AP1, BAX, BBC3, BCL2L11, BRD2, C11orf58, CDK6, CLASP1, CNOT8, CRLF3, CRY2, CSNK2A1, CSRNP3, DARS2, DRD1, FAS, FEM1A, FUT2, GADD45A, GNL3L, GPCPD1, GRAP2, GSS, H2AC6, HMGN2, HNRNPAB, HOXA13, HOXB3, IER3IP1, JAK3, KBTBD12, KIAA1143, MACROD2, MAT2A, MDM2, MIEF1, MTFP1, NACC1, NANOS1, NDUFB5, NR2C2, OPA3, OSMR, P2RY13, PDE4A, PDLIM1, PGAP6, PIGR, PKD1, PKDREJ, PLCG2, POLR3D, POU2F2, PPIL1, PRRT2, PRY, PRY2, PSAT1, PSME3, RAB15, RABGAP1, RAI1, RASL10B, RORA, RPL10, SAPCD2, SERBP1, SF3B1, SFRP1, SIGLEC9, SMIM14, SNX4, SRRM2, TASOR2, TCEAL1, TFAP2C, TFF1, TMED5, TMED9, TMEM101, TNFRSF10D, TP53, TP53I3, TPM4, TRIM2, TRIM72, TRUB2, TXNRD1, VEGFA, ZNF223, ZNF445, ZNF502, ZNF69, ZNF814

Column: Table_3.xlsx-Validated-Tarbase_miRWalk-Unnamed_8
Caption: using both predicted and validated targets (Supplementary Table 2 for up-regulated and Supplementary Table **3**)  Click here for additional data file
Genes (98): ADAMTS1, ADNP, AKAP12, ALDH18A1, ANK3, ANKRD17, APAF1, ASB1, ASH1L, ATAD1, ATP1A1, ATP5F1B, ATP8B2, ATXN10, BCL2L12, BEND3, C12orf57, C6orf62, CCT3, CCT5, CCT7, CDKL1, CDON, CHCHD7, CHD9, CHORDC1, CORO1C, CSNK1D, DDX21, DRAP1, DYNC1LI2, EEF2, ESPL1, ETS2, FAM120A, FAT3, FKBP10, FMR1, GATA6, GATD3, GGNBP2, GIGYF2, GRSF1, HNRNPD, HNRNPUL1, HOXB4, HSP90AA1, IER5, ITGA4, KIF21A, KLHDC4, LDLR, LEMD3, LOXHD1, MAP1B, MAP3K9, MCL1, MED13L, MTF1, NELFE, NR6A1, NSUN3, ORAI2, PABIR2, PABPC1, PATZ1, PCNT, PHF23, PPP1R12C, PRRC2C, PTOV1, RAPGEF2, REEP3, REV1, RNF40, RPL37A, SESN2, SGSH, SLCO6A1, SLFN11, SOX11, SOX4, SPEN, SRRM2, SSBP4, STK11, SUPT16H, TFAP2C, TIAM1, TM7SF2, TMEM147, TNK2, TRAF4, TRIM41, YARS1, YRDC, ZFP64, ZNF800

Column: Table_3.xlsx-Genes_Unique_lists-Unnamed_1
Caption: using both predicted and validated targets (Supplementary Table 2 for up-regulated and Supplementary Table **3**)  Click here for additional data file
Genes (546): AARS1, ABHD2, ABHD6, ABLIM3, ACTMAP, ACTN4, ACVR2B, ADGRV1, AFAP1, AGL, AGPAT3, AIRIM, AKAP6, ALDOA, ANKRD40, ANKRD52, ANO6, ANTXR1, ANTXR2, ARF1, ARFGAP2, ARHGAP35, ARID1A, ARPC1A, ARRDC4, ASCC3, ASF1B, ATAT1, ATG9A, ATOSA, ATXN10, ATXN7, AUTS2, BAZ2A, BBLN, BCOR, BMPER, BOP1, BRD2, BSCL2, BTF3, C11orf68, C6orf120, C6orf62, CA8, CAMK2D, CANX, CAPN6, CAPNS1, CC2D2A, CCDC184, CCND2, CCNK, CCSER2, CCT4, CCT6A, CD200R1, CDC25B, CDC27, CDC73, CDK16, CDKN1A, CDKN2A, CDR2L, CHCHD6, CHRM3, CHTF8, CHTOP, CIPC, CLTA, CMTM4, CNEP1R1, CNOT6L, COG7, COL4A4, COX6B1, CRTAP, CSF1, CSRP1, CTNNA1, CTPS1, CTSK, CTTN, CXADR, CXCL8, CYB5D1, CYP1A1, CYP8B1, DAB2, DCAF7, DCAF8, DDX17, DDX27, DENND5B, DGKE, DHRS11, DICER1, DNAJC8, DOCK1, DONSON, DSEL, DUS2, DYNC1H1, DYRK1B, E2F4, EBF3, EDC3, EDF1, EEF1A1, EEF1D, EEF2, EEIG1, EFCAB14, EGLN1, EIF4ENIF1, EIF5A, ELP1, EME2, EMSY, EPM2A, EPRS1, ERCC1, ERCC6, ERO1A, ETV6, EVC, EZH2, FAM117B, FAM120A, FAM20B, FAM219B, FAT1, FAT3, FBXL16, FGD6, FGFR1, FKBP14, FKBP15, FN1, FOSL1, FOXO3, FZD3, FZR1, GADD45B, GAN, GAPDH, GARRE1, GATAD2B, GBA2, GGPS1, GLUL, GOLGA2, GOLGA4, GOSR2, GPI, GPR157, GRHL1, GRIK3, GRINA, GRPEL1, GTPBP2, H2BC17, H2BC18, H2BC21, H2BC5, HAND1, HECTD4, HES1, HEXIM1, HIC2, HIF1AN, HILPDA, HIPK2, HLA-A, HLA-DOA, HLA-E, HMGA1, HNRNPF, HNRNPUL1, HOXA6, HP1BP3, HPCAL4, HSP90AB1, HSPA1A, HSPA1B, HYAL3, ICAM1, ICE1, IGF1R, IGF2BP1, IKZF4, IL20RB, IRF1, ISG20L2, ITCH, ITGA5, ITSN1, KAT6A, KCNH1, KCTD21, KDM2A, KDM5B, KHNYN, KIF3B, KIFBP, KLF15, KLHL23, KMT2A, KMT2D, KPNB1, LACTB2, LCA5, LENG8, LGALS1, LGALS3BP, LMNA, LMO4, LONP1, LRP3, LRRC40, LRRC55, LSAMP, LTAP1, LTBP1, LYPLA2, LZTS2, MACF1, MAK16, MAP1S, MAPK7, MAPK8IP2, MARK2, MAT2A, MAZ, MBNL1, MCM10, MCM4, MDM2, MED13, MED21, MEF2D, MIDN, MIEF1, MLEC, MLF2, MLH3, MPP2, MRPS35, MSL2, MSRB1, MT-ATP6, MT-CO2, MT-CO3, MT-ND2, MT-ND4, MT-ND5, MT2A, MTA3, MTCL2, MTMR9, MXD4, MYO19, NAA11, NAA30, NANP, NARS1, NAT14, NDE1, NDRG1, NDST1, NDUFA5, NECTIN1, NECTIN4, NFE2L2, NID1, NIPSNAP1, NISCH, NLGN2, NME4, NOB1, NOCT, NOLC1, NOM1, NONO, NOP2, NPM1, NPTX1, NSD1, NSMF, NUDC, NUP210, NXPE1, OIT3, OSBPL9, PABPN1, PAFAH1B1, PAPPA, PARP14, PBX1, PBXIP1, PCGF2, PELI1, PHC3, PHGDH, PIK3R2, PIP4P1, PITPNM2, PKM, PKN2, PLAA, PLAG1, PLAGL2, PLAT, PLCXD1, PLEC, PLP2, POGK, POLD2, POLG, POLR1G, POSTN, POU2F1, POU2F2, POU4F1, POU4F2, PPP1R12C, PPP1R1A, PPP3R2, PPRC1, PRDM4, PRKAB2, PRKDC, PRPF8, PRR30, PRRC2A, PRRC2B, PRRT3, PSAP, PSPH, PTMA, PTMS, PTP4A1, PTP4A2, PTTG1IP, PUM1, PYGO1, QKI, RAB14, RABGAP1L, RACK1, RAD23B, RAD54L2, RAPGEFL1, RBM20, RCSD1, RDH12, REM1, RETREG3, RICTOR, RNF169, RNF40, RNF6, RPAP1, RPF1, RPL15, RPL27A, RPL8, RPLP1, RPP14, RPRD2, RPUSD3, RRAGD, RTL10, RUFY3, RUNX1, RUVBL1, SACM1L, SATB1, SBF1, SCN1B, SDHB, SEC24B, SEC24D, SEC63, SEMA6D, SENP1, SENP3, SEPTIN3, SEPTIN7, SERPINB2, SERPINB9, SERPINE2, SERTAD2, SET, SETDB1, SETDB2, SF3B4, SGCB, SH3BP5L, SH3GL1, SH3RF1, SHROOM2, SHROOM4, SIAH2, SIM2, SIX4, SKA3, SLC10A7, SLC22A4, SLC22A6, SLC25A1, SLC30A10, SLC38A12, SLC39A9, SLC5A3, SLC6A9, SLC7A5, SMARCAL1, SMARCD1, SMC4, SNRPC, SNRPD2, SNX1, SNX29, SOX4, SOX9, SPATA2, SPATS2, SPI1, SPINDOC, SPTAN1, SRCAP, SSPN, SSTR2, STAT5B, STEAP3, STK35, SUPT16H, SV2A, TANGO6, TBC1D20, TBX15, TCERG1, TCOF1, TEC, TENT5C, TFAP2A, TFCP2L1, TLE3, TMBIM6, TMED10, TMEM131, TMEM233, TMEM63B, TMX2, TNNI1, TNRC6B, TOMM22, TP53INP1, TP53INP2, TPD52L3, TPGS2, TPP1, TRIB2, TRIM62, TRIM65, TRIOBP, TRMO, TRPC5, TSC2, TSKU, TSPAN2, TTC12, TTC9, TTL, TTLL12, TTPAL, TTYH3, TUBA1B, TUBA1C, TUBB4B, TUSC2, TXN2, U2AF1, UBB, UBC, UBFD1, UBR4, UGCG, UNC5CL, UPP2, USP37, USP45, VAMP8, VARS1, VAT1L, VCP, VMP1, VSIG10, WRNIP1, XPR1, YEATS4, YIPF2, YTHDF1, ZBED1, ZBTB22, ZBTB45, ZC3H7B, ZFAND3, ZFHX4, ZFP36L2, ZMAT3, ZMAT5, ZNF107, ZNF117, ZNF121, ZNF138, ZNF141, ZNF20, ZNF219, ZNF253, ZNF254, ZNF266, ZNF267, ZNF268, ZNF394, ZNF440, ZNF493, ZNF514, ZNF594, ZNF621, ZNF667, ZNF669, ZNF703, ZNF705D, ZNF708, ZNF724, ZNF732, ZNF777, ZNF780B, ZNF791, ZNF844, ZNF878, ZNF91, ZNF92, ZNF99

Column: Table_3.xlsx-Genes_Unique_lists-Unnamed_3
Caption: using both predicted and validated targets (Supplementary Table 2 for up-regulated and Supplementary Table **3**)  Click here for additional data file
Genes (275): ABCB8, ABCG2, ABT1, ABTB2, ADAMTSL1, ADCY1, ADGRL1, ADNP, AEBP2, AFF2, AHCYL2, ALDH1B1, ALX4, ANGEL1, ANPEP, AOC3, AP3S2, APP, AQP1, ARHGAP1, ARHGAP19, ARHGAP31, ARHGEF2, ARHGEF25, ARL4C, ARL6IP1, ARVCF, ASB1, ASPNAT, ATRAID, ATXN1, BACE1, BAZ2A, BCL2L2, BCOR, BMP1, BSG, BTBD10, BTG3, C6orf47, CACTIN, CALHM2, CBX4, CBX6, CD44, CDC42EP1, CDT1, CEP164, CES3, CHAC1, CHRD, CHST3, CLEC18B, CLXN, COPS3, COPS6, CPNE9, CRY2, CSPG4, CXCL12, DCAF7, DCDC2, DDB2, DDX56, DELE1, DIAPH1, DNAAF10, DNAJA3, DNAJB12, DTX4, DUSP8, DYNLL1, EHHADH, ELAVL1, EMP2, EMX1, EN2, EPG5, ETV3, EWSR1, EZR, FAIM2, FGF3, FKBP4, FKBP5, FOXO4, GCN1, GDI2, GLP1R, GMEB2, GMPPB, GNG7, GRM2, GRM4, GTPBP2, H2AC11, H2AJ, H2AX, H4C15, H4C4, HCN4, HIF1AN, HIRA, HMGB1, HNRNPF, HNRNPK, HNRNPL, HS6ST1, HSDL2, HSPA1B, IBA57, IGF1R, IGFBP5, INKA2, IPO9, IRAK1, IRF4, ITGA5, IVNS1ABP, JMJD6, KATNB1, KCNK5, KCNK6, KLHDC7A, LDLRAD2, LENG9, LETM1, LIF, LIMK1, LONRF2, LPCAT3, LSM10, LSM14B, MAP4, MED13L, MED18, MEGF9, MICALL1, MKI67, MLXIP, MMGT1, MMP16, MMP24, MRFAP1, MTFP1, MTURN, MYBL2, N4BP3, NALF2, NCS1, NDUFA1, NDUFV3, NEURL1, NEUROD4, NFAM1, NHSL3, NPTXR, NSUN7, NTSR1, NUP214, OGFOD2, OLFML2A, OPA3, OPHN1, ORMDL1, OTUD5, PACSIN1, PADI1, PAPPA, PEX12, PHETA2, PHOX2A, PIKFYVE, PIM1, PKM, PLEKHM1, PLEKHO2, PLXNA4, PODNL1, POLR2I, POLR3G, POM121, PREX1, PRIMA1, PSKH1, PSMD9, PTPN11, PTPRJ, PVR, RAB11FIP4, RAB6B, RAD51, RALGAPB, RBFOX3, RCBTB1, RIMS3, RNASEH2B, RPL36A, RPL5, RPS2, RPS9, RRP12, RTL5, SBK1, SCAMP2, SCD, SCN2B, SEC14L5, SEPTIN3, SERBP1, SETD7, SFRP1, SH3PXD2B, SKA1, SLC25A40, SLC25A44, SLC36A1, SLC38A2, SLC39A5, SLC48A1, SLC7A1, SLC9A1, SLC9A5, SLCO2A1, SLX4, SMARCE1, SMC1A, SNAPIN, SNX12, SNX30, SOX11, SPEN, SPINT3, STARD7, STAT5B, STK40, STRIP1, STT3A, STUM, STX6, SUSD6, SYNE3, SYPL2, SZRD1, TANGO6, TBC1D13, TCERG1, TECPR2, TIMP3, TMEM33, TMOD3, TOMM40, TRAK2, TREML2, TTC7A, TXLNA, TYW3, UBE2O, UBE2Z, UBL4A, UBTF, UGCG, UNK, USF3, USP24, VASH1, VPS28, VPS53, VWA5A, YWHAQ, ZBTB4, ZC3H7B, ZCCHC24, ZNF280B, ZNF609
